Gene lists read by software from the paper's tables and supplementary files (Rummagene). Names were converted to human gene symbols, whatever the organism studied; row order is not kept.

Genes (856): AADAT, AARD, AASDHPPT, AASS, ABCB5, ABCC8, ABCC9, ABCG2, ABHD5, ABHD8, ABTB2, ACBD4, ACP2, ACSF2, ACSL1, ADAMTS16, ADAMTS19, ADARB2, ADCY8, ADCY9, ADCYAP1, ADGRL3, ADRA1A, AGPAT5, AHCYL1, AKAP19, ALDH1A2, ALDH2, AMH, ANK3, ANKAR, ANKH, ANKHD1-EIF4EBP3, ANO3, AP3M2, APCDD1L, ARHGAP22, ARHGAP24, ARHGEF26, ARID3B, ASB18, ASCC2, ASCC3, ASCL1, ASCL2, ASH2L, ASIC2, ASNSD1, ASTN1, ASXL2, ASXL3, ATP5MC2, ATP5MC3, AVPR1A, B4GALNT2, BAALC, BAIAP2L1, BARHL1, BARHL2, BARX1, BASP1, BCAR3, BCL2L11, BDNF, BHLHE22, BMF, BNC1, BNC2, BRINP1, BRINP2, BRINP3, BSX, BTBD3, BTC, C11orf58, C11orf87, C17orf107, C18orf54, C2CD4A, C2orf15, C6orf141, CA10, CA4, CABLES1, CACNA1D, CACNA1E, CACNA2D3, CACNB2, CADM2, CAMKMT, CASR, CAVIN3, CBLN4, CCDC169, CCDC169-SOHLH2, CCDC63, CCSER1, CD34, CD40, CDH11, CDH15, CDH20, CDH6, CDIN1, CDK14, CDK5R1, CDK5R2, CDKL2, CDX2, CEACAM21, CENPF, CEP15, CEP43, CEP57L1, CFAP100, CFAP221, CFAP65, CH25H, CHAD, CHCHD4, CHMP4C, CHRNB1, CHRNE, CHST9, CIDEB, CITED2, CLDN11, CLEC14A, CLK3, CLVS2, CMAS, CNKSR3, CNTN1, CNTN4, CNTN5, CNTNAP2, COA5, COL11A2, COL4A1, COL4A3, COL4A4, COMT, CPQ, CRISPLD1, CRYAA, CRYZL1, CSMD1, CSMD3, CSRP1, CWH43, CXCL14, CXXC4, CYP26A1, CYP7B1, DBNDD2, DBX1, DBX2, DCC, DDX28, DDX31, DDX56, DDX60, DDX60L, DECR1, DEFB112, DHH, DHRS4L2, DIABLO, DIO3, DIPK2A, DIXDC1, DKK1, DLG2, DLX5, DMRTA2, DNAH9, DNAJC6, DONSON, DPH6, DPP6, DR1, DRC8, DRGX, DSC3, DTYMK, DYNAP, DYNLT5, E2F7, EBF2, EDNRB, EFCAB12, EFEMP1, EFR3A, EGR1, EID3, EIF4EBP3, EIPR1, ELAVL2, ELAVL4, EN1, EOMES, EPHA5, EPHA6, EPHA7, EPHX3, EPS8, ERBB2, ERBB4, ERBIN, ERCC6, ERCC8, ERICH3, ERVMER34-1, ESRP2, ESRRG, EVX1, FAAP100, FABP3, FAF1, FAM162B, FAM184B, FAM76A, FAM91A1, FAN1, FAT1, FBLN5, FBXL18, FBXO39, FCHO2, FER, FGF11, FHIT, FJX1, FLOT1, FLRT2, FLYWCH2, FNDC3A, FOXA1, FOXB2, FOXC1, FOXD1, FOXF2, FOXQ1, FREM2, FREM3, FSCN2, FSTL5, FZD10, G3BP2, GABRA2, GABRA4, GABRA5, GABRB3, GABRG2, GABRG3, GALNT16, GALNT17, GALNT9, GAREM1, GAS7, GATM, GDF10, GFM1, GLI3, GLIPR1L2, GNA13, GNAS, GNG13, GOLIM4, GOPC, GPAT3, GPC6, GPM6A, GPR137C, GPR149, GPR158, GPR160, GPR21, GPR83, GPX5, GRIA2, GRID2, GRIK1, GRIK2, GRIN2C, GRM1, GRM7, GSX2, GTF2H4, GTF3C4, GUCY1A1, GUCY1B1, H2BC17, HAND2, HAPLN4, HAS3, HCN1, HES5, HHEX, HIKESHI, HINT2, HMX2, HMX3, HNRNPAB, HOXA7, HOXA9, HOXB13, HOXB8, HOXC12, HOXC13, HOXC4, HOXC6, HOXC8, HOXD10, HOXD11, HOXD9, HPDL, HPS4, HS3ST4, HSF4, HSPA1A, HSPA1L, HSPA9, HSPE1, HSPE1-MOB4, HSPH1, HTR1B, HTR1D, HTR1E, ICAM1, ICAM4, ID4, IGSF22, ING5, INTU, IQCK, IRX1, ISLR2, ITGA8, ITPRID2, IVD, JKAMP, JMJD6, JMY, KANK1, KBTBD3, KCNJ8, KCNK13, KCNK2, KCNV1, KIAA1217, KIF26B, KLF10, KLHL14, KLHL21, KPNA2, KRCC1, L3HYPDH, L3MBTL4, LAD1, LAIR1, LAYN, LBX2, LGR5, LHX8, LIAT1, LIG4, LIME1, LIN7A, LINGO2, LLPH, LMCD1, LMX1A, LOC102724594, LOC728392, LOX, LPAR1, LRFN5, LRP1B, LRRC38, LRRC49, LRRCC1, LRRIQ1, LRRN1, LSAMP, LSR, LTB4R2, LUZP1, LUZP2, LVRN, LXN, LY75, LY75-CD302, LYPD1, LYPD6, MACROD2, MACROH2A1, MAD2L1BP, MAEA, MAFG, MAGI3, MAL, MAP1B, MAP2, MARCHF1, MARCHF11, MARCHF4, MARCKS, MARCO, MARK3, MARVELD2, MAST1, MBLAC2, MDGA2, ME1, ME3, MED13L, MEF2D, MEGF10, MEI4, MEIS1, MEIS2, MEOX2, METTL23, MGAT1, MICU3, MIPOL1, MMP16, MMP2, MPC1, MPPED2, MRPL18, MRPL34, MRPL57, MSANTD4, MSH2, MSL3B, MST1R, MSX2, MTARC2, MTMR3, MTMR7, MTSS2, MYH14, MYO10, MYO19, MYO1C, MYO3A, MYOD1, NAA20, NAALAD2, NADK2, NALCN, NANP, NAV3, NBEA, NCAM2, NCAPD3, NCBP1, NCBP2, NCBP2AS2, NDUFA6, NDUFAF2, NDUFAF3, NEDD4L, NEFL, NEGR1, NEIL1, NELFA, NEUROD1, NFATC2, NFE2L2, NFIX, NFYC, NID1, NKAIN3, NKX2-2, NKX2-5, NLGN1, NLRP1, NLRP14, NMNAT3, NOG, NOL4, NOL7, NOP14, NOVA1, NPAS2, NPNT, NPTX2, NPVF, NR1H3, NR2E1, NRG1, NRG3, NRXN1, NRXN3, NTRK2, NUBP2, NUDT1, NUFIP2, NXPH1, NXPH4, OLFM4, ONECUT1, ONECUT2, OPCML, OR2B2, OR6S1, ORC5, OSR2, OTP, OTX1, OTX2, OXCT1, OXGR1, P3R3URF-PIK3R3, PALM2AKAP2, PAPSS2, PARD3, PARVA, PASK, PAXIP1, PBX3, PCDH17, PCDH20, PCDH9, PCDHA1, PCDHA10, PCDHA11, PCDHA12, PCDHA13, PCDHA2, PCDHA3, PCDHA4, PCDHA5, PCDHA6, PCDHA7, PCDHA8, PCDHA9, PCDHAC2, PCDHGA10, PCDHGA11, PCDHGA12, PCDHGA5, PCDHGA6, PCDHGA7, PCDHGA8, PCDHGA9, PCDHGB1, PCDHGB2, PCDHGB3, PCDHGB4, PCDHGB5, PCDHGB6, PCDHGB7, PCSK1, PDE1C, PDE4A, PDE4D, PDE7A, PDE8A, PDGFRA, PDK4, PDP1, PDPK1, PENK, PES1, PEX5, PEX5L, PGLYRP1, PGR, PHACTR2, PHF13, PHOX2B, PHTF1, PHYHIPL, PIGW, PIK3R3, PKM, PKNOX1, PLA2G7, PLAAT1, PLEKHJ1, PLIN5, PLPP4, PLPPR1, PLPPR4, PLSCR1, PLXNC1, POLI, POU3F3, POU4F3, PPFIA4, PPP1R3C, PPP1R7, PPP1R9A, PPP2R2A, PRAC1, PRAC2, PRDM13, PRDM2, PREX2, PRKCZ, PRKG1, PRKG2, PRR15, PRR16, PRR20E, PRUNE2, PSMG1, PSTPIP2, PTCHD4, PTER, PTGFR, PTGS2, PTPN13, PTPRG, PTPRN, PTPRN2, PTX3, PYDC1, PYGO1, RAB3C, RAB3GAP2, RAB5B, RABGAP1, RAD17, RAPGEFL1, RAX, RBFOX1, RBM14, RBM14-RBM4, RBP1, RDH10, REC8, RFX6, RGS2, RHBG, RHOA, RHOBTB1, RHOJ, RIBC2, RICTOR, RIMS1, RIN1, RING1, RNF220, RNLS, RO60, ROBO3, ROR1, RORA, RRP15, RSPO2, RSPO4, RTN1, RWDD1, RXRB, S100A5, S100A6, S100A7, SCAND3, SDR42E1, SELENOK, SELENON, SELENOP, SEMA3C, SEMA3D, SEMA3E, SEPTIN8, SERPINE2, SETD6, SF3A2, SFSWAP, SGIP1, SGMS2, SHOX2, SIM1, SIPA1L3, SIRT5, SIX4, SKA3, SLAIN1, SLC10A4, SLC13A5, SLC25A48, SLC33A2, SLC4A7, SLC5A7, SLC6A1, SLC6A15, SLC6A3, SLC6A4, SLC7A2, SLC9B2, SLITRK1, SLITRK3, SLITRK5, SMC1B, SMO, SMPDL3A, SNAI2, SNTG1, SNX19, SNX8, SOX17, SOX2, SOX6, SOX9, SPAG1, SPAG8, SPART, SPATA16, SPATS1, SPHKAP, SPRY2, SPSB3, SRRM1, SSTR1, ST6GALNAC3, STAC, STARD13, STEAP2, STUM, SUOX, SVEP1, SYBU, TAC1, TAF7, TBCA, TBX18, TCERG1, TCF12, TCF4, TCN2, TCP1, TCTA, TENT5A, TFAP2A, TFAP2B, TFAP2C, TFAP2D, THAP10, THAP7, THUMPD3, TIGD7, TLNRD1, TLR4, TLX3, TMEM131, TMEM132C, TMEM200C, TMEM229A, TMEM260, TMEM43, TMEM51, TMPRSS2, TMTC1, TNFSF11, TNFSF4, TNPO1, TNRC18, TOM1L1, TRAM1L1, TRIM27, TRIM31, TRIM37, TRIM39, TRIM47, TRIM58, TRIM72, TRIM8, TRIM9, TRIOBP, TRIQK, TRPC6, TSC22D1, TSGA10, TSPAN19, TSSC4, TSTD2, TTLL6, TTPA, TXNDC16, TXNRD1, UBE2T, UCHL5, UCK2, UCP1, UNC50, UNC5D, UNC80, USP13, USP3, USP6, VAPA, VARS2, VAX1, VGLL2, VMO1, VPS13C, VPS16, VSTM2A, WARS2, WDR17, WDR86, WDR87, WDTC1, WEE1, WNK4, WNT2, WNT3A, WRAP73, WSCD2, WT1, XAF1, XRCC3, YJU2B, YTHDF3, ZBTB25, ZC3HAV1, ZDHHC22, ZFP30, ZFPM2, ZFYVE21, ZIC1, ZIC2, ZIC4, ZIC5, ZNF112, ZNF135, ZNF154, ZNF155, ZNF214, ZNF229, ZNF232, ZNF248, ZNF256, ZNF324, ZNF35, ZNF454, ZNF462, ZNF502, ZNF572, ZNF585B, ZNF616, ZNF660, ZNF660-ZNF197, ZNF667, ZNF75A, ZNF784, ZNF804B, ZNF841, ZSCAN1, ZWINT
Column: IJC-157-788-s002.xlsx-LS-EPIVAR_HYPER_UNIVOCAL-UNIVOCAL_LYNCH_EPIVAR_HYPER

Genes (59): AACS, ABCC1, ABTB3, AGA, ANKRD6, ANKRD66, ARHGEF17, CLUH, COMTD1, CTNNA1, CYP2E1, DDR2, DIP2C, DNAAF5, DUSP22, EIPR1, ELOA2, EPX, ERGIC1, EVL, EXOC2, FOXK2, GNAS, GORASP2, GPHA2, GPR75-ASB3, GPRC5D, HUS1B, KATNAL2, KCNE4, KCNQ1, KLRD1, LRRTM2, MAJIN, MEIKIN, NFYA, PDPR, PITPNA, PLEKHB1, PPP2R5B, PRDM8, PRKACB, PRMT1, PRX, PSMA8, PSPN, PTCHD3, RGS3, SLC12A4, SNU13, SOX30, STPG4, SVOPL, TAP2, TMEM163, TOLLIP, VSIG2, XXYLT1, ZDHHC14
Column: IJC-157-788-s002.xlsx-LS_EPIVAR_HYPO-Gene_refGene

Genes (68): AACS, ABCC1, ABTB3, ADM5, AGA, ANKRD6, ANKRD66, ARHGEF17, CDH5, CLUH, CTNNA1, CYP2E1, DDR2, DIP2C, DNAAF5, EIPR1, ELOA2, EPX, ERGIC1, EVL, EXOC2, FOXK2, GNAS, GORASP2, GPHA2, GPR75, GPR75-ASB3, GPRC5D, HEBP1, HUS1B, KATNAL2, KCNAB3, KCNE4, KCNQ1, KLRD1, LRRTM2, MAJIN, MEP1A, NAXD, NPPA, NPPB, OR4D2, PDPR, PITPNA, PLEKHB1, PPP2R5B, PRDM8, PRKACB, PRMT1, PRX, PSMA8, PTCHD3, RAB18, RAB20, RGS3, SCG2, SERTAD1, SLC12A4, SNU13, SOX30, STPG4, SVOPL, TAP2, TOLLIP, TRAPPC1, UAP1, VSIG2, XXYLT1
Column: IJC-157-788-s002.xlsx-LS-EPIVAR_HYPO_UNIVOCAL-UNIVOCAL_LYNCH_EPIVAR_HYPO

Genes (715): ABCA1, ABCB6, ACSL1, ACSS3, ACTR3C, ADAM12, ADAM32, ADAMTS16, ADAMTS18, ADAMTS19, ADAMTS5, ADAMTS9, ADCY8, ADGRL2, ADGRL3, AGBL4, AJAP1, AK5, AKAIN1, AKAP12, AKAP19, ALDH1A3, ALX1, ANKH, ANKS1B, AP5B1, APBB2, ARHGAP24, ARRDC4, ASCC2, ASCL2, ASTN1, ASTN2, ASXL3, ATF3, ATOH1, ATP10A, ATP5MC3, ATP9B, AVPR1A, B3GALNT1, B3GALT5, BARHL2, BARX2, BASP1, BCAR3, BCL2L11, BDNF, BEND5, BMP2, BMP4, BMP7, BNC2, BOLL, BRF1, BRINP2, BST1, BTBD3, C14orf132, C21orf58, C8orf34, CA10, CA7, CACNA2D1, CACNA2D3, CACNB2, CADM2, CADPS, CADPS2, CALCA, CALCR, CAST, CAT, CATSPERE, CAVIN3, CBLN1, CBLN4, CBY3, CCDC178, CCDC50, CCDC68, CCDC71L, CCL28, CCN1, CCNA1, CCNB1IP1, CCSER1, CDC25B, CDH11, CDH2, CDH20, CDH8, CDK14, CDK5R2, CDKL1, CDS1, CEACAM21, CEBPD, CEBPE, CEBPZOS, CELF4, CELSR3, CEP15, CETN3, CGNL1, CHL1, CHMP4C, CHRM2, CHRNB1, CIDEA, CLDN1, CLEC14A, CLSTN1, CMC1, CMTM2, CNN3, CNTN1, CNTN5, CNTNAP5, COBL, COL12A1, COL4A1, COL4A2, COL4A3, COL4A4, COL5A2, CPNE6, CPNE8, CR1L, CRACR2A, CRB3, CREB3L4, CRISPLD1, CRYBA2, CRYZ, CTHRC1, CTNNA2, CTNND2, CTSF, CTSG, CYP2J2, CYP7B1, DAB1, DAPK1, DBR1, DBX2, DCDC2, DDAH1, DDX56, DHRS4L2, DIPK2A, DIXDC1, DKK1, DLC1, DMRT2, DMRT3, DNAAF9, DNAH10, DNAH14, DNAH6, DNAH9, DOCK1, DOK5, DPP10, DPP6, DPYSL3, DRC1, DRC11, DRGX, DSC3, DUOX1, DUOXA1, DUOXA2, DUSP19, EBF3, EDIL3, EFEMP1, EGFLAM, EGLN3, EIF4E, ELAVL2, ENO1, ENO4, ENTPD1, EPB41L3, EPHA5, EPHA6, EPHA7, EPM2AIP1, ERBB2, ERBB4, ERICH3, ERVMER34-1, ESD, ESRP2, ESRRG, EVA1A, EVC2, EYA4, FABP3, FAM181B, FAM184B, FAM229A, FAM43B, FAN1, FAT1, FBN2, FBXL7, FBXL8, FDFT1, FEZF2, FGF11, FGF12, FGF5, FJX1, FKBP11, FLRT2, FMN2, FOXA2, FOXD3, FOXG1, FOXI2, FOXK1, FOXL2, FOXQ1, FRAS1, FSTL4, FSTL5, FUT4, FZD10, FZD8, GABRA1, GABRA2, GABRA5, GABRB2, GABRG3, GADL1, GALM, GALNT13, GALNT16, GALNT17, GALR1, GAS2L3, GATA4, GATA5, GBX2, GCFC2, GDF6, GDNF, GFRA1, GGCT, GHR, GLIPR1L2, GLRB, GNAI1, GPHN, GPR139, GPR149, GPR150, GPR158, GPR160, GPR19, GRB10, GRIA2, GRIA4, GRIK1, GRIK2, GRIN2A, GRK2, GRM1, GRM7, GSC, GSX1, GTF2IRD1, GUCY1A1, GUCY1B1, GULP1, H2BC3, H3C3, HAP1, HBS1L, HELZ2, HHEX, HLF, HM13, HMCN1, HMGCLL1, HNF1B, HNF4G, HOOK1, HOXA7, HOXC10, HOXD11, HOXD3, HOXD8, HOXD9, HPS3, HS3ST1, HS3ST2, HS3ST4, HS6ST3, HSD17B14, HSF4, HSPA12A, HSPA1A, HSPH1, HTR1A, HTR1E, HUNK, ID4, IGFBP3, IGFBP7, IGSF22, INSM1, INSYN2A, IRAK4, IRS2, IRX2, IRX4, IRX5, IRX6, ISL1, ISL2, ISM1, ISOC2, JPH4, KAZN, KCNA4, KCNJ2, KCNJ3, KCNK1, KCNK12, KCNN2, KCNN3, KCNS3, KCNV1, KHDRBS2, KIF26A, KITLG, KLHL9, KLK10, KSR1, KY, L3MBTL4, LAD1, LARGE1, LBX2, LGR5, LHX2, LHX8, LLPH, LMCD1, LMTK2, LMX1A, LOX, LPAR1, LRAT, LRATD1, LRG1, LRIG3, LRP12, LRRC3B, LRRC4C, LRRC61, LRRC7, LRRIQ3, LRRTM1, LTBP4, LUZP2, LYPD1, LYPD6, LYPD8, MACF1, MAGI2, MAGI3, MAL, MAL2, MAP1B, MAPK15, MARCHF11, MARCHF4, MARCO, MATN3, MB21D2, MCF2L, MDGA2, ME1, MED18, MEIS1, MEIS2, MEOX2, METTL25, MINAR1, MINDY3, MIPOL1, MLH1, MME, MMP2, MPC1, MPDZ, MPPED2, MRC2, MROH6, MRPL18, MRPS34, MS4A3, MST1R, MSX1, MSX2, MTARC2, MTMR7, MTNR1A, MXRA8, MYH14, MYLK4, MYO10, MYOCD, MYOD1, MYRIP, MYSM1, NAALAD2, NALCN, NALF1, NANP, NCAM2, NDUFAF1, NEBL, NECTIN1, NEFM, NELL1, NGF, NID1, NKAIN2, NKAIN4, NKX2-1, NKX3-2, NKX6-1, NKX6-2, NME3, NOG, NPBWR1, NR2C2AP, NR2E1, NR2F2, NRG1, NRXN1, NRXN3, NTF3, NTM, NUSAP1, NWD2, NXN, NXPH1, OLIG2, ONECUT2, OPCML, OPRK1, OXGR1, OXR1, P2RY2, PAFAH1B3, PARP15, PAX1, PAX3, PAX5, PAX6, PCDH10, PCDH17, PCDH7, PCDHAC2, PCLAF, PCLO, PCSK2, PCTP, PDE10A, PDE3A, PDE4D, PDE6A, PDE8A, PDGFC, PEG10, PGAP3, PGR, PHACTR2, PHF21B, PHYHIPL, PIEZO2, PIK3AP1, PITX2, PLCB4, PLEKHA4, PLK2, PLOD2, PLSCR1, PLXDC2, POU4F3, PPP1R9A, PRDM16, PREX2, PRKCZ, PRKG1, PRKG2, PROM1, PRORP, PRR16, PRRT1, PRUNE2, PSMD5, PSTPIP2, PTCHD4, PTF1A, PTPN13, PTPRD, PTPRG, PTPRM, PUS7L, PXDN, PYGO1, RAB32, RACK1, RADIL, RALYL, RARRES1, RASAL2, RASEF, RASGRF1, RASSF9, RBFOX1, RBM47, RDH10, RELN, RFX6, RGS7, RGS7BP, RHBDD1, RHOJ, RHPN1, RIMS1, RIPPLY2, RNF145, RNF150, RNF217, RNF39, RNH1, ROBO1, RPH3AL, RPRM, RSPO2, RTBDN, RUNX1T1, RWDD2B, RYR3, S100A6, S100A8, SALL1, SAR1A, SATB2, SCAND3, SEMA3C, SEMA6B, SEMA6D, SEPTIN8, SGCE, SH3GL2, SHANK2, SHISA9, SIM1, SIM2, SIX6, SKOR1, SLC13A5, SLC16A12, SLC25A46, SLC30A10, SLC32A1, SLC35D2, SLC35F4, SLC44A2, SLC6A15, SLC6A2, SLC6A5, SLC9B1, SLIT2, SLIT3, SLITRK3, SLITRK5, SNAP91, SNCAIP, SORCS1, SOX11, SOX17, SOX8, SP9, SPAG1, SPAG6, SPOCK1, SPOCK3, SRRM4, SSPN, ST6GAL2, ST6GALNAC3, STAC2, STARD13, STC2, STX1B, SYBU, SYK, SYN3, SYNDIG1, SYT6, SYT9, TACR1, TBX1, TBX20, TBX3, TBXT, TENM4, TFAP2C, THAP7, THBD, THBS2, THNSL2, TJP1, TLL1, TLNRD1, TLR2, TLX3, TMEM108, TMEM171, TMEM196, TMTC1, TNFAIP8, TNFRSF19, TNPO1, TNS3, TOX3, TPCN2, TRHDE, TRIL, TRIM27, TRIM4, TRIM47, TRIM58, TRIM61, TRIM68, TRIOBP, TRIQK, TRPC6, TSTD1, TTC23, TTC6, TTLL13, TTYH1, TUNAR, TYSND1, TYW3, UCP1, UGGT2, UGT8, UNC5C, UNC80, UNCX, URB1, USP4, UTS2B, VAX1, VENTX, VGLL2, VGLL3, VMO1, VOPP1, VSNL1, VSTM2A, VWC2, WNK2, WNK4, WNT2, WNT5A, WNT7B, WNT9B, WSCD1, WT1, YBEY, ZBTB8B, ZFHX3, ZFPM2, ZIC4, ZIK1, ZMAT4, ZMYND10, ZNF155, ZNF177, ZNF214, ZNF256, ZNF35, ZNF382, ZNF385B, ZNF442, ZNF462, ZNF470, ZNF486, ZNF516, ZNF518B, ZNF529, ZNF559-ZNF177, ZNF562, ZNF649, ZNF678, ZNF697, ZNF713, ZNF783, ZNF804A, ZNF814, ZSCAN18, ZSCAN5A
Column: IJC-157-788-s003.xlsx-LLS_EPIVAR_HYPER-Gene_refGene

Genes (393): ABCB6, ACSL1, ADAM12, ADAM32, ADAMTS16, ADAMTS19, ADCY8, ADGRL3, AK5, AKAIN1, AKAP19, ANKH, AP5B1, ARHGAP24, ASCC2, ASCL2, ASTN1, ASTN2, ASXL3, ATF3, ATP5MC3, ATP9B, AVPR1A, BARHL2, BASP1, BCAR3, BCL2L11, BDNF, BEND5, BNC2, BOLL, BRINP2, BST1, BTBD3, C21orf58, CA10, CACNA2D3, CACNB2, CADM2, CATSPERE, CAVIN3, CBLN4, CBY3, CCDC178, CCDC50, CCDC68, CCNB1IP1, CCSER1, CDC25B, CDH11, CDH20, CDK14, CDK5R2, CDKL1, CEACAM21, CEBPD, CEBPE, CEP15, CETN3, CHL1, CHMP4C, CHRNB1, CLDN1, CLEC14A, CLSTN1, CMC1, CNTN1, CNTN5, CNTNAP5, COL4A1, COL4A3, COL4A4, CPNE6, CR1L, CRB3, CREB3L4, CRISPLD1, CRYBA2, CTSF, CTSG, CYP2J2, CYP7B1, DAB1, DBR1, DBX2, DCDC2, DDX56, DHRS4L2, DIPK2A, DIXDC1, DKK1, DNAAF9, DNAH10, DNAH9, DPP6, DPYSL3, DRC1, DRC11, DRGX, DSC3, DUOXA2, EFEMP1, EIF4E, ELAVL2, ENO1, ENTPD1, EPHA5, EPHA6, EPHA7, EPM2AIP1, ERBB2, ERBB4, ERICH3, ERVMER34-1, ESD, ESRP2, ESRRG, FABP3, FAM181B, FAM184B, FAM43B, FAN1, FAT1, FDFT1, FGF11, FJX1, FKBP11, FLRT2, FOXI2, FOXK1, FOXQ1, FSTL5, FUT4, FZD10, GABRA1, GABRA2, GABRA5, GABRG3, GALM, GALNT16, GALNT17, GAS2L3, GCFC2, GGCT, GLIPR1L2, GPR139, GPR149, GPR150, GPR158, GPR160, GRIA2, GRIK1, GRIK2, GRK2, GRM1, GRM7, GUCY1A1, GUCY1B1, H2BC3, H3C3, HAP1, HBS1L, HELZ2, HHEX, HM13, HMGCLL1, HOOK1, HOXA7, HOXC10, HOXD11, HOXD9, HS3ST4, HSD17B14, HSF4, HSPA1A, HSPH1, HTR1A, HTR1E, ID4, IGSF22, INSM1, INSYN2A, ISL2, KCNN3, KCNV1, KLHL9, KLK10, KSR1, L3MBTL4, LAD1, LBX2, LGR5, LHX2, LHX8, LLPH, LMCD1, LMTK2, LMX1A, LOX, LPAR1, LRG1, LRP12, LRRC4C, LRRIQ3, LTBP4, LUZP2, LYPD1, LYPD6, LYPD8, MACF1, MAGI3, MAL, MAP1B, MAPK15, MARCHF11, MARCHF4, MARCO, MCF2L, MDGA2, ME1, MED18, MEIS1, MEIS2, MEOX2, METTL25, MINDY3, MIPOL1, MLH1, MMP2, MPC1, MPDZ, MPPED2, MRC2, MROH6, MRPL18, MRPS34, MS4A3, MST1R, MSX2, MTARC2, MTMR7, MTNR1A, MYH14, MYLK4, MYO10, MYOCD, MYOD1, MYSM1, NAALAD2, NALCN, NANP, NCAM2, NDUFAF1, NECTIN1, NID1, NKX3-2, NME3, NOG, NR2C2AP, NR2E1, NRG1, NRXN1, NRXN3, NUSAP1, NXN, NXPH1, ONECUT2, OPCML, OXGR1, P2RY2, PAFAH1B3, PARP15, PAX3, PAX5, PCDH17, PCDHAC2, PDE4D, PDE6A, PDE8A, PEG10, PGAP3, PGR, PHACTR2, PHYHIPL, PIK3AP1, PLEKHA4, PLSCR1, POU4F3, PPP1R9A, PREX2, PRKCZ, PRKG1, PRKG2, PRORP, PRR16, PRRT1, PRUNE2, PSTPIP2, PTCHD4, PTPN13, PTPRG, PYGO1, RACK1, RARRES1, RASEF, RASSF9, RBFOX1, RBM47, RDH10, RFX6, RGS7BP, RHBDD1, RHOJ, RHPN1, RIMS1, RNF145, RNH1, RPH3AL, RSPO2, RTBDN, RWDD2B, S100A6, S100A8, SAR1A, SCAND3, SEMA3C, SEMA6B, SEPTIN8, SGCE, SIM1, SLC13A5, SLC25A46, SLC44A2, SLC6A15, SLITRK3, SLITRK5, SOX17, SPAG1, ST6GALNAC3, STAC2, STARD13, STX1B, SYBU, TBX1, TFAP2C, THAP7, THNSL2, TLNRD1, TLX3, TMTC1, TNFRSF19, TNPO1, TRIM27, TRIM47, TRIM58, TRIM61, TRIOBP, TRIQK, TRPC6, TTC23, TYSND1, UCP1, UGGT2, UNC80, URB1, UTS2B, VAX1, VGLL2, VMO1, VOPP1, VSTM2A, WNK4, WNT2, WT1, YBEY, ZFHX3, ZFPM2, ZIC4, ZMAT4, ZNF155, ZNF177, ZNF214, ZNF256, ZNF35, ZNF462, ZNF470, ZNF516, ZNF518B, ZNF559-ZNF177, ZNF649, ZNF678, ZNF783, ZSCAN5A
Column: IJC-157-788-s003.xlsx-LLS_EPIVAR_HYPER-UNIVOCAL; IJC-157-788-s008.xlsx-LLS_FREQ_HYPER-LOCUS_HYPERM

Genes (487): ABCB6, ACSL1, ADAM12, ADAM32, ADAMTS16, ADAMTS19, ADCY8, ADGRL3, AK5, AKAIN1, AKAP19, ALX4, ANKH, AP1M2, AP5B1, ARHGAP24, ARHGAP25, ASB7, ASCC2, ASCL2, ASTN1, ASTN2, ASXL3, ATF3, ATG9A, ATP5MC3, ATP6V0A2, ATP9B, AUTS2, AVPR1A, BARHL2, BASP1, BCAR3, BCL2L11, BDNF, BEND5, BMP10, BNC2, BOLL, BRINP2, BST1, BTBD3, C14orf119, C21orf58, CA10, CACNA2D3, CACNB2, CADM2, CAMKMT, CATSPERE, CAVIN3, CBLN4, CBY3, CCDC178, CCDC50, CCDC68, CCNB1IP1, CCNH, CCSER1, CD82, CD8B2, CDC25B, CDH11, CDH20, CDH3, CDK14, CDK5R2, CDKL1, CEACAM21, CEBPD, CEBPE, CEP15, CETN3, CFAP100, CHL1, CHMP4C, CHRNB1, CIMAP1B, CLDN1, CLEC14A, CLSTN1, CMC1, CNTN1, CNTN5, CNTNAP5, COL4A1, COL4A3, COL4A4, CPNE6, CR1L, CRB3, CREB3L4, CRISPLD1, CRYBA2, CTSF, CTSG, CYP2J2, CYP46A1, CYP7B1, DAB1, DBR1, DBX2, DCDC2, DDX56, DHRS4L2, DIPK2A, DIXDC1, DKK1, DMRT1, DNAAF9, DNAH10, DNAH9, DPP6, DPYSL3, DRC1, DRC11, DRGX, DSC3, DUOXA2, EEF1A1, EFEMP1, EIF4E, ELAVL2, EML1, EN1, ENO1, ENTPD1, EPHA5, EPHA6, EPHA7, EPM2AIP1, ERBB2, ERBB4, ERICH3, ERVMER34-1, ESD, ESRP2, ESRRG, EYA1, FABP3, FAM181B, FAM184B, FAM43B, FAN1, FAT1, FBXO39, FCHSD2, FDFT1, FGF11, FJX1, FKBP11, FLRT2, FOXA1, FOXI2, FOXK1, FOXQ1, FPGT, FPGT-TNNI3K, FSTL5, FUT4, FZD10, GABRA1, GABRA2, GABRA5, GABRA6, GABRG3, GALM, GALNT16, GALNT17, GAS2L3, GCFC2, GGCT, GLIPR1L2, GPR139, GPR141, GPR149, GPR150, GPR158, GPR160, GRIA2, GRIK1, GRIK2, GRK2, GRM1, GRM7, GSDMC, GSN, GUCY1A1, GUCY1B1, H1-2, H2BC3, H3C3, HAP1, HBS1L, HELZ2, HHEX, HM13, HMGCLL1, HOOK1, HOXA7, HOXA9, HOXC10, HOXD11, HOXD9, HS3ST4, HSD17B14, HSF4, HSPA1A, HSPA1B, HSPA1L, HSPH1, HTR1A, HTR1E, ID4, IGSF22, INSM1, INSYN2A, ISL2, ITGB1, KCNN3, KCNV1, KLF15, KLHDC7B, KLHL9, KLK10, KSR1, L3MBTL4, LAD1, LBX2, LGR5, LGSN, LHX2, LHX8, LLPH, LMCD1, LMTK2, LMX1A, LOX, LPAR1, LRG1, LRP12, LRRC4C, LRRIQ3, LTBP4, LUZP2, LYPD1, LYPD6, LYPD8, MACF1, MAFG, MAGI3, MAL, MAP1B, MAPK15, MARCHF11, MARCHF4, MARCO, MCF2L, MDGA2, ME1, MED13L, MED18, MEIS1, MEIS2, MEOX2, METTL25, MINDY3, MIPOL1, MLF1, MLH1, MMP2, MPC1, MPDZ, MPPED2, MRC2, MROH6, MRPL18, MRPS34, MS4A3, MSC, MST1R, MSX2, MTARC2, MTMR3, MTMR7, MTNR1A, MYH14, MYLK4, MYO10, MYOCD, MYOD1, MYSM1, NAALAD2, NALCN, NANP, NCAM2, NDST3, NDUFAF1, NECTIN1, NEFL, NETO1, NFATC1, NID1, NKX2-5, NKX3-2, NLRP14, NME3, NOG, NR2C2AP, NR2E1, NRG1, NRXN1, NRXN3, NUSAP1, NXN, NXPH1, ONECUT2, OOSP2, OPCML, OR4E1, OXGR1, P2RY2, P3R3URF-PIK3R3, PAFAH1B3, PARP15, PAX3, PAX5, PCBP3, PCDH17, PCDHAC2, PDE4D, PDE6A, PDE8A, PEG10, PGAP3, PGR, PHACTR2, PHYHIPL, PIK3AP1, PIK3R3, PIPOX, PLEKHA4, PLSCR1, PLSCR5, POU4F3, PPP1R9A, PPP2R3C, PRAC1, PRAC2, PREX2, PRKCZ, PRKDC, PRKG1, PRKG2, PRORP, PRR16, PRRT1, PRUNE2, PSTPIP1, PSTPIP2, PTCHD4, PTPN13, PTPRG, PYGO1, RAB14, RACK1, RAP1GAP2, RARRES1, RASEF, RASSF9, RBFOX1, RBM47, RCN2, RDH10, RFX6, RGS7BP, RHBDD1, RHBG, RHOJ, RHPN1, RIMS1, RNF145, RNH1, RPH3AL, RSPO2, RTBDN, RWDD2B, S100A5, S100A6, S100A7, S100A8, SAR1A, SCAND3, SEC14L1, SELENOK, SEMA3C, SEMA3D, SEMA6B, SEPTIN8, SERPINB1, SGCE, SH3BP2, SIM1, SLC13A5, SLC17A5, SLC25A46, SLC39A1, SLC44A2, SLC4A11, SLC6A15, SLITRK3, SLITRK5, SNAPC1, SORL1, SOX17, SP3, SPAG1, ST6GALNAC3, STAC2, STARD13, STX1B, SYBU, TBX1, TCERG1, TCP1, TFAP2A, TFAP2C, THAP7, THNSL2, TLNRD1, TLX3, TMEM51, TMTC1, TNFRSF19, TNIP2, TNPO1, TNRC6C, TRIM27, TRIM39, TRIM47, TRIM58, TRIM61, TRIOBP, TRIQK, TRPC6, TTC23, TYSND1, UCP1, UGGT2, UNC80, URB1, UTS2B, VAX1, VGLL2, VMO1, VOPP1, VSTM2A, WNK4, WNT2, WRNIP1, WT1, XAF1, YBEY, ZFHX3, ZFP90, ZFPM2, ZIC4, ZMAT4, ZNF155, ZNF177, ZNF184, ZNF214, ZNF256, ZNF35, ZNF462, ZNF470, ZNF502, ZNF516, ZNF518B, ZNF559-ZNF177, ZNF649, ZNF667, ZNF678, ZNF679, ZNF736, ZNF783, ZSCAN5A
Column: IJC-157-788-s003.xlsx-LLS-EPIVAR_HYPER_UNIVOCAL-UNIVOCAL_LYNCH-LIKE_EPIVAR_HYPER; IJC-157-788-s007.xlsx-Input-Unnamed_0

Genes (81): AACS, ACAP3, BHLHE40, CCDC17, CCR7, CD247, CDC25B, CEP85L, CLEC2D, COA1, COMTD1, COPS9, DENND1C, DENND2B, DUSP22, ELOA2, EPS15L1, ETS1, EXOC3, GATD3, GNAS, GNG7, GPHA2, GPR75-ASB3, GSPT1, HOXA5, HSPB9, IBA57, IFITM1, IL32, IL7R, INPP5A, INSL3, INSL6, IQGAP2, KATNAL2, KCNE4, KLRD1, LIME1, LMNTD1, LRFN1, LTA, MAGEL2, MAJIN, MAMSTR, MEIKIN, MEST, MKRN3, NDUFS7, NFYA, NOSIP, NUP210L, OXNAD1, PACSIN1, PBX1, PPP2R5B, PRDM1, PRF1, PRR23E, RAPGEF1, RASA3, RASGRF1, RP1, RPH3AL, RUNX3, SEPTIN9, SFN, SOX30, SPIDR, STPG4, TBC1D16, TMEM163, TMEM190, TPM3, UBE2U, USP29, VWA7, ZAP70, ZBTB16, ZDHHC14, ZFYVE21
Column: IJC-157-788-s003.xlsx-LLS_EPIVAR_HYPO-Gene_refGene; IJC-157-788-s008.xlsx-LLS_FREQ_HYPO-LOCUS_HYPOM

Genes (91): AACS, ADPRS, BHLHE40, C14orf180, CCDC17, CCR7, CD247, CDC25B, CEP85L, CLEC11A, CLEC2D, COA1, COPS9, DENND2B, DOHH, ELOA2, EPS15L1, ETS1, EXOC3, GATD3, GNAS, GNG7, GPHA2, GPR75, GPR75-ASB3, GSE1, HOXA5, HSPB9, IBA57, IFITM1, IFNL1, IL32, IL7R, INPP5A, INSL3, INSL6, IQGAP2, KAT2A, KATNAL2, KCNAB3, KCNE4, KLRD1, LIME1, LIPI, LMNTD1, LRFN1, LTA, MAGEL2, MAJIN, MAMSTR, MEST, MKRN3, NDUFS7, NOSIP, NUP210L, OXNAD1, PACSIN1, PBX1, PPP2R5B, PRDM1, PRF1, PRR23E, RAPGEF1, RASA3, RASGRF1, RASIP1, RASL11B, RNGTT, RP1, RUNX3, SBK3, SEPTIN9, SFN, SHANK1, SMIM24, SOX30, SPIDR, STK17A, STPG4, TBC1D16, TEKT2, TMEM18, TMEM190, TPM3, TRAPPC1, USP29, VWA7, ZAP70, ZBTB16, ZFYVE21, ZNF579
Column: IJC-157-788-s003.xlsx-LLS-EPIVAR_HYPO_UNIVOCAL-UNIVOCAL_LYNCH-LIKE_EPIVAR_HYPO

Genes (406): ABCB6, ABCC3, ACSF2, ACSS3, ACTR3C, ACVR1C, AGBL4, AGPAT1, AKAP12, ALX1, AMH, ANAPC10, ANXA2R, AP1M2, ARHGAP24, ARHGAP40, ARHGEF37, ARID3B, ARL4A, ARRDC4, ASCC2, ASCL2, ASTN1, ATP10A, ATP9B, B3GALNT1, B3GALT5, BANK1, BANP, BMP7, BOC, BOLL, BST1, BTNL9, C11orf87, C3orf62, CADPS, CADPS2, CALCB, CALCR, CAST, CAT, CAVIN3, CBLN1, CCDC68, CCDC71L, CCL28, CCM2L, CCN1, CCNA1, CCNG1, CD300A, CDC16, CDH15, CDH2, CDK14, CEBPD, CEBPZOS, CELSR3, CENPF, CEP15, CFAP206, CFAP58, CGNL1, CHRNB1, CHST8, CIDEA, CIMIP2C, CLDN3, CLDND2, CLEC14A, CMTM2, CNPY3-GNMT, COL1A2, COL23A1, COL6A1, COMT, COX7A1, CPNE8, CRACR2A, CRYZ, CTHRC1, CTNND2, CTSF, CTSL, CWF19L1, CYB5R2, CYP2J2, CYP7B1, DAPK1, DDAH1, DNAH14, DNAH6, DNAJB4, DNAJB9, DOCK1, DRC11, DUOX1, DUOXA1, DUSP19, DYNAP, EBF3, EFCAB12, ERBB4, ERICH6, ERVMER34-1, ESD, ETFB, EVC2, EYA4, FAM184B, FAM222A, FAM47E, FAN1, FASTK, FBN2, FBXL7, FBXL8, FBXO39, FDFT1, FGF11, FHIT, FKBP11, FLOT1, FLRT2, FMN1, FOXG1, FRA10AC1, FUBP1, GABRB2, GADL1, GALNT13, GALNT16, GALR1, GATA4, GATA5, GCA, GDF6, GDNF, GFM1, GHR, GLIPR1L2, GNG13, GOPC, GPHN, GPR19, GSC, GSDMD, GSTO2, GTF2H4, HBQ1, HECW1, HES5, HLTF, HMGCLL1, HOXA10, HOXA7, HOXD11, HOXD3, HOXD8, HPS3, HS3ST1, HS6ST3, HSD17B14, HSF4, IFI35, IGFBP3, IGFBP7, INSM2, IQSEC1, IRAK4, IRF6, IRS2, IRX2, IRX4, ISG15, ISL1, ISL2, ISOC2, JPH4, KCNE3, KCNIP2, KCNK1, KCNK5, KHDRBS2, KSR2, L3MBTL4, LARGE1, LBX2, LETMD1, LIAT1, LOC728392, LRAT, LRATD1, LRFN5, LRIF1, LRIG3, LRRC3B, LRRC61, LRRN1, LSM8, LTBP3, LXN, MACROD1, MAL2, MAST1, MATN3, MCCC1, MEGF10, MEST, MGMT, MIS18BP1, MME, MPZL3, MTARC2, MTHFSD, MTO1, MYO5C, MYRIP, NCKAP1, NEFM, NGF, NID1, NKAIN2, NKAIN3, NKX2-1, NKX6-1, NKX6-2, NLGN1, NLRP1, NOX5, NR2F2, NTF3, NTRK2, NXN, NXPH1, OPCML, OPRM1, ORC5, PADI2, PAFAH1B3, PAH, PAOX, PAX1, PCDHA11, PCTP, PDE10A, PDE4A, PEG10, PGLYRP1, PHF21B, PIEZO2, PLEC, PLEKHA4, PLK2, PLK5, PLOD2, PLXDC2, PNKD, PNPO, PREX2, PRR16, PSMD5, PTPRM, PUS7L, PXDN, PXMP4, RAB26, RAB38, RASSF6, RBP4, RECQL5, RELN, RFX6, RGMA, RGS7, RHOJ, RIC3, RIPPLY2, RNF166, RNF217, RNF5, RNLS, ROBO1, RPH3A, RPRM, RXRB, RYR3, SALL1, SCAND3, SCARA5, SCRG1, SDR42E1, SEPTIN10, SEPTIN9, SESTD1, SGCE, SH3GL2, SHANK2, SIAH3, SIM1, SKOR1, SLC30A10, SLC32A1, SLC46A2, SLC6A5, SLIT2, SLITRK1, SMG8, SMIM5, SNAP91, SNCAIP, SORCS1, SORD, SOX11, SOX8, SPAG4, SPAG6, SPART, SPEG, SSC4D, ST6GAL2, STAC, STARD13, STMN1, SVIL, SYN3, SYT9, SZT2, TBC1D12, TBX1, TBX20, TBXT, TCP11, TEKT1, TENM4, TFAP2C, TFCP2, TGFBI, TGIF1, THAP5, THNSL2, TM4SF5, TMBIM4, TMEM108, TMEM126A, TMEM171, TMF1, TMT1B, TNFAIP8, TNFRSF18, TNS3, TOX3, TRIL, TRIM4, TRIM58, TRIM68, TRIOBP, TSPO, TTC6, TTLL13, TUBGCP5, TXNRD2, TYW2, TYW3, UBE2T, UBE3D, UGGT2, UGT8, UNC45A, UNC5C, USP4, VAC14, VENTX, VGLL3, VMO1, VPS26C, VSTM5, VSX2, VWA3B, VWC2, WNK2, WNK4, WNT5A, WNT9B, YOD1, ZBED8, ZBTB8B, ZFHX3, ZFP37, ZFPM2, ZMYND10, ZNF215, ZNF311, ZNF382, ZNF385B, ZNF423, ZNF442, ZNF529, ZNF562, ZNF563, ZNF697, ZNF713, ZNF784, ZSCAN18, ZSCAN5A
Column: IJC-157-788-s010.xlsx-SPOR_EPIVAR_HYPER-Gene_refGene

Paper: PMC12178102 (part 2 of 4)
